Paper: PMC2977068
Gene lists read by software from the paper's tables and supplementary files (Rummagene). Names were converted to human gene symbols, whatever the organism studied; row order is not kept.

Column: main.nxml--Gene_locus
Caption: hypertension. Mendelian forms of hypertension have been reviewed recently [6,79,91] and are summarised in **Table 1**  Mendelian forms of hypotension and hypertensionSLC12A3SLC12AKCNJ1CLCNKBBSNDCASRNR3C2SCNN1ACYP11B2 and CYP11B1HSD11B2SCNN1BWNK1, 12p13
Genes (10): BSND, CASR, CLCNKB, HSD11B2, KCNJ1, NR3C2, SCNN1A, SCNN1B, SLC12A3, WNK1
